Paper: PMC9042317
Source: Rummagene, which extracts columns of genes from supplementary tables. Genes are given as human symbols even where the study used another organism, and not in the table's order.

Column: NIHMS1643626-supplement-1643626_Supp_Tab6.xlsx-Sheet1-Unnamed_1
Caption: oligodendrocytes expressing SOX10 and OLIG2 (2.12%) (Fig. 1d, e and Extended Data Fig. 3a–e, **Supplementary Table 6**)
Genes (524): ZFP36L2, NKD1, RUNX1T1, BCHE, YBX3, OGFRL1, SOX2, JAKMIP1, SCN3B, SLA, HNRNPAB, GAD1, CELF5, KANK1, TSPO, APLP1, PDLIM3, TFPI, TMPO, SHTN1, PLAAT3, TTYH1, DCC, PEX5L, ERBB4, LHX2, METRN, H2AZ1, MEGF11, IGFBP7, CCDC88A, CNR1, FRMD4B, CNN3, HIP1R, CACNA1C, PDLIM4, PCNA, GALNT17, NKAIN4, MTSS1, AAK1, ARC, MMP2, H3-3B, VSTM2A, SPATS2L, LINGO1, SH3D19, CEP170, CAMKV, RFTN2, CHGB, SOX10, LGALS1, CHST11, FOS, CKS1B, TAGLN3, ANXA6, CLDN5, GTSE1, IGFBP5, AURKB, HMX1, IFITM3, DOCK10, CALR, TPBG, CTSH, B2M, CELF4, SNRPB, SPARC, SPARCL1, SBK1, CSRNP3, SYT4, OLFM1, MOXD1, KIF20B, HLA-A, CAMK4, ENO1, NKX2-2, SOX11, AQP4, SEMA3A, H1-2, CD82, MOB3B, PLTP, PRC1, SP8, ATP1A2, GSN, CLMP, RPL41, GSTP1, MEF2C, FN1, TSC22D4, NFASC, PCLAF, KNL1, COL9A3, PAK5, RHOC, FTL, CXADR, JPH4, ZFP36L1, EGR1, MT3, STMN2, TECR, NEFL, ASCL1, DSEL, HES5, PDGFRA, BASP1, H1-3, CENPK, NFE2L2, CCNB1, BLVRB, CCND1, ANXA5, DOCK9, NES, MYCBP2, EDNRB, GNAI1, PTPRE, ATAD2, NCAM1, SLC17A6, ZBTB18, P2RX7, MT2A, CLSPN, CDK6, NBPF19, TCF12, SNAP25, TOP2A, EZH2, NRN1, KIF5C, PTGDS, NEUROD6, COL6A1, SASH1, CLU, KIDINS220, COL6A2, TTC9B, CKS2, S100A6, SLC16A1, KIF21B, APOD, SYT1, SLC32A1, SORBS2, CD81, NEUROD1, SATB1, RIPOR2, PHLDA1, TAGLN2, UBE2T, MARCKS, EPHA3, HAP1, BAALC, AKAP12, ANGPTL2, REXO2, HMGB2, NTRK2, HMGB1, PCDH17, GAP43, CD24, S100A11, EPAS1, EPB41L2, BHLHE22, CENPE, PALMD, ANK3, SYT13, CDKN1C, GAPDH, CHPF, DNAJC6, PDE4B, COL1A2, TRIB2, POU3F2, CENPF, OLIG1, CREG2, PGM2L1, CADM2, DYNC1I1, DLGAP5, RCN1, ANP32B, HNRNPD, UBE2C, FZD8, H2AZ2, VAMP2, CACNA2D1, TGFBI, DHFR, CKB, INA, NDC80, MN1, CREB5, DLX1, ANP32E, LRRC4C, CENPV, NRXN1, UBE2S, KPNA2, ELAVL4, IQGAP2, GPM6A, BCL11B, SCRT2, SOX13, PROX1, TNC, BCL11A, PLPP3, TUBA1B, PID1, PRKCE, SEZ6L2, SMPD3, RTN1, NRXN3, CPXM2, ZCCHC24, NPC2, OCIAD2, SLC17A7, MIS18BP1, FGFR1, RAMP1, MYT1L, MAP2, PRDM16, CDC20, HLA-C, BRCA1, HSPB1, AKAP9, TMEM151B, PTTG1, NSG1, CDKN3, SSTR2, ADD3, AFAP1, CPE, BMP7, SH3BP5, ARID1B, ASPM, SMOC1, RAB3IP, CTHRC1, NEK6, DLX6, OLIG2, PIK3R1, NSD3, HEPN1, RERE, MLLT11, GNG5, KIF11, DBI, CCNB2, S100A10, NBPF14, NSG2, SRRM3, HSDL2, KIF15, NXPH1, SYT7, CCDC80, GDAP1L1, SLC7A11, LSAMP, TPX2, HYCC1, TUBA1A, PLPPR1, CST3, S100B, GATM, PMP2, HMGN2, FBXO5, VIM, ID2, DLL1, MEIS2, ANXA2, IRX1, NOTCH1, SRRM4, PPFIA2, ZEB1, SMC4, MRC2, RGMA, PCLO, PTN, STMN1, FBLN1, TNRC6C, HTRA1, DISP2, ATP1B2, CPLX2, ARPP21, LIMA1, GFOD1, TTC3, SCRG1, CDK1, ARHGAP11A, GABBR2, NREP, MLC1, CKAP2, SYNE2, H2AX, LMNB1, NUPR1, ELAVL2, EZR, TACC3, SCGN, GRIN2B, RBFOX3, NR2F1, DOK5, DBF4, DEK, COL20A1, CHD5, H1-5, POU2F2, CALB2, LRRC3B, ITM2B, PLEKHH2, RAB3A, RANBP1, NUF2, C1QL1, MYO10, TBR1, USP1, STK39, PBK, PEA15, CD9, GNG2, AFF3, PBX3, NUSAP1, BCAN, TLCD3B, GLI3, ETS2, BIRC5, LRRC7, FABP7, APOE, KIFC1, FAM89A, TCIM, NMB, ST3GAL6, TYMS, TSHZ1, PSAT1, RTN4, PRDM8, NFIX, CSGALNACT1, TERF2IP, SPC25, ATCAY, S100A16, TUBB4B, MAP3K1, HOPX, SGO2, NEUROD2, BUB1B, FAM181B, HES1, NDRG2, TAFA1, CCND2, ADM, TSPAN13, RRM2, SOX8, ID4, RHOBTB3, SCG2, GFAP, H2AC20, SLC12A5, RIT2, MGST1, ILDR2, SNCB, EDIL3, SMC2, RBFOX2, PIMREG, QKI, COL11A1, RTN4RL2, EPN2, MYBL2, GAD2, RPS27L, CA12, SERPINE2, RRM1, LIPG, MAP1B, NASP, SLC1A3, ELAVL3, KCNQ3, HELLS, S1PR3, FTH1, GPC6, DAAM1, IRX2, BNIP3, ADGRL3, MAPT, CYRIA, F3, TRIM56, CD63, CAMK2B, NEFM, TSHZ3, SFRP1, ORC6, C1orf216, CACNA1E, NOVA1, NOTCH2, SPATA6, ADGRV1, GRIA2, SOX6, CACNA1A, NR2F2, NPY, PTPRZ1, PROM1, ENC1, MAD2L1, DLX5, PLXNA4, GRIA1, JUN, CHD7, MDK, MXD3, SULF2, SEMA5A, SGO1, ITM2C, WASF2, PON2, FGF12, FAM107A, TNK2, HES6, SP9, MAF, LUC7L3, LIX1, CRMP1, EGFR, CENPU, MAML2, ATP1A3, NELL2, ANGPTL4, TNR, MKI67, C21orf58, SOX4, CEBPD, WSCD1, RAB31, COXFA4L2, PLXND1, RGS6, H4C3

Column: NIHMS1643626-supplement-1643626_Supp_Tab7.xlsx-Sheet1-Unnamed_1
Caption: single cell RNA-seq (scRNA-seq) analysis at day 80–83 of in vitro differentiation (n = 25,**7**)
Genes (142): IRX1, DLX5, CLU, SLC1A3, CXCL14, SLA, VIM, MEIS2, RTN1, S100A10, FABP7, OLIG1, SYT1, ASPM, CRABP1, CTSH, ID2, HSPA5, PBX3, LUM, ETV1, ADM, GFAP, ENC1, CYCS, NFIB, FTL, NR2F2, IGFBP7, SCD, DCN, GAP43, CENPF, TUBA1B, IFITM3, PEA15, GOLGB1, COL6A1, MT2A, SCRG1, PTN, ATF5, SPARC, NRN1, CA12, GDF15, TPX2, NOVA1, AQP4, APOE, EGFR, BCAN, PTPRZ1, SLC2A1, RBP1, TSC22D4, HYCC1, ONECUT3, NEFL, NTRK2, GRIA2, SCG2, SHTN1, NEUROD2, H3-3B, SOX4, NSG2, COXFA4L2, LMO3, GOLGA8B, KRT10, RELN, CALB2, SP8, ERBB4, CD9, B2M, TCF4, MT3, COL3A1, MEF2C, MGP, CDKN1A, SPARCL1, ARF4, PRH1, CEBPD, PEG10, TOP2A, NUSAP1, BHLHE22, RIPOR2, CDKN1C, P4HB, NMB, RUNX1T1, NRXN1, BTG1, HILPDA, PTTG1, S100B, SYT10, HMGB2, CALY, SUCO, ATP1A2, TXNIP, H4C3, PMP2, ANGPTL4, PTGDS, COL1A1, SFRP1, FTH1, MKI67, ID4, CST3, NEFM, FOS, CELF4, FAM107A, TRMT112, SNTG1, PPP1R15A, COL6A2, TBR1, MAP1LC3B, SCGN, STMN2, DBI, NETO2, NEUROD6, OLIG2, ANXA2, ZNF385D, DIO3, CADM2, GOLGA8A, COL1A2, IGFBP5, ONECUT2, CRYAB
